Source: Rummagene, which extracts columns of genes from supplementary tables. Genes are given as human symbols even where the study used another organism, and not in the table's order.

Genes (277): ABCG2, ADAMTS16, ADAMTS4, ADCY1, ADCY2, ADGRG1, ADGRV1, AGAP2, AHRR, AK4, ALPL, ALX4, AMZ1, ANKS1B, ANO1, ANO4, ANOS1, AOX1, ARHGAP36, B4GALNT3, BCL2A1, BMP6, BMP7, BNIP3, C3orf80, C7, CACNG4, CALB1, CAMK1G, CASS4, CCDC68, CCKAR, CCL11, CCL2, CCL7, CCND3, CD101, CD24, CD274, CDH23, CDH6, CEBPD, CENPE, CHRM3, CHST8, CIART, CLIC5, CMTM8, CNKSR2, COL22A1, COL26A1, COL2A1, COL6A6, CORIN, CPM, CPNE7, CRHBP, CRLF1, CXCL2, CXCL3, CXCL5, CYGB, CYP24A1, CYTIP, DACT1, DAZL, DCSTAMP, DDIT4, DES, DIRAS3, DKK1, DLK1, DRAXIN, ECEL1, EDN1, EFHD1, EFNA2, EFR3B, EGR2, ELAPOR1, EPHA4, EPHA5, EPHB3, ERBB4, F13A1, F3, FCER1G, FGB, FGF1, FGF12, FGG, FHIP1A, FIBCD1, FKBP5, FLRT2, FLT1, FNDC1, FREM2, FRZB, FSTL5, GAP43, GATA6, GBX2, GCH1, GDF10, GGT5, GPM6A, GPR84, GRIA4, GRID1, GRIK3, GRIN2A, HAP1, HBEGF, HIF3A, HLA-DQB1, IGF2, IGSF3, IL10, IL11, IL1A, IL1B, IL1R1, IL21R, INA, INHBA, INS-IGF2, IRS4, ISM1, ITGA10, ITGA11, ITGA8, ITGA9, ITPRID1, KANK4, KCNAB1, KCNK9, KIRREL3, KIT, KLF2, KLF9, KLRC2, LAMP5, LDLRAD4, LEF1, LGR5, LIF, LIPK, LPIN3, LRATD2, LRRC15, LRRTM3, LRRTM4, LYPD1, LYVE1, MAMLD1, MAOA, MAP3K7CL, MAP7, MEGF10, MMP1, MMP11, MMP17, MMP9, MN1, MT2A, NCKAP5, NEBL, NEK10, NELL2, NGEF, NKAIN2, NKD1, NKD2, NNMT, NOS1, NTN4, NTRK2, NTRK3, NXPH4, OPCML, P2RY14, PAPLN, PCDH1, PCDH11X, PCDH17, PCK1, PCSK6, PER1, PER3, PGF, PLN, PLPPR4, PLPPR5, PLXDC1, PNOC, PODXL, POU3F2, PPP1R14C, PREX2, PRKG1, PRND, PTCHD1, PTGER2, PTGFR, PTGS2, PTHLH, PTPRT, PXDNL, RAB11FIP4, RAB39B, RAMP1, RASEF, RASL11B, REEP1, RGS5, RGS6, RRAGD, SCN3A, SCUBE1, SCUBE3, SDK2, SELL, SERPINA3, SERPINE1, SERTM1, SGK1, SHISA2, SHISA9, SIRPB1, SLC16A14, SLC16A6, SLC35F1, SLC37A1, SLC38A5, SLC7A7, SLCO2A1, SLITRK1, SOX6, SPINT2, SRGN, ST6GAL2, STEAP1, STOX2, SUCNR1, SULT1E1, SUSD4, SV2C, SYNDIG1, SYT17, SYTL5, THBD, TIMP4, TLL1, TMEM121B, TMEM132B, TMEM132D, TMEM178A, TMOD1, TNC, TNFAIP3, TNFRSF1B, TNFSF15, TRAF1, TRMT9B, TSC22D3, TSHZ2, TSPAN18, TTC9, TXNIP, VWC2, WNT16, WSCD1, ZBTB16, ZFPM1, ZMAT4, ZP4
Column: 41398_2021_1733_MOESM6_ESM.xlsx-ST5_HEALTHY_Chron_Cortisol_DEGs-Gene_Name
Caption: genes in healthy astrocytes and 479 genes in MDD astrocytes (Fig. 3E, Supplementary Table **6**)  Supplementary Table 6

Genes (437): AADAC, AARD, ABCA12, ABCA6, ABCC3, ABCG1, ABCG2, ACE, ACKR4, ACSBG1, ACTBL2, ACTN3, ADAMTS16, ADAMTS4, ADAMTSL3, ADAMTSL4, ADCY1, ADCY8, ADCYAP1, ADGRF5, ADGRG1, ADORA2A, ADRA1D, AK4, ALDH3B1, ALK, ALKAL2, ALPL, AMZ1, ANO1, ANO3, ANO4, ANOS1, AOX1, APOL3, AREG, ARHGAP36, ASIC2, ATP1B2, B3GALT2, B3GNT7, B4GALNT3, BAMBI, BCL2A1, BMF, BMP6, BMP7, BMP8B, BRINP2, C11orf87, C11orf96, C2CD4B, C2orf80, C3orf80, C6, C7, CA10, CA9, CABP7, CACNB2, CACNG4, CADM3, CADM4, CALB1, CALY, CAMK1G, CAVIN2, CBLN2, CCDC184, CCDC68, CCKAR, CCL2, CCL7, CCND3, CD101, CD226, CD24, CDH23, CDH6, CEBPD, CELSR2, CENPE, CERS1, CHRM2, CHRM3, CHRNA3, CHRNA9, CHST8, CLCA2, CLEC18C, CLEC2L, CLEC3B, CNKSR2, CNTN6, COL11A1, COL19A1, COL22A1, COL26A1, COL6A6, CPM, CPNE7, CRH, CRHBP, CRIP1, CRLF1, CXCL13, CXCL2, CXCL3, CXCL5, CYBB, CYGB, CYP24A1, CYTIP, DACH1, DACT1, DACT2, DAW1, DAZL, DBX2, DCN, DDIT4, DES, DIRAS3, DISP3, DKK1, DKK2, DLK1, DLL1, DLX2, DNAJB4, DNM3, DRAXIN, DUSP8, ECEL1, EDN1, EFNA2, EFR3B, EGFLAM, EGR2, ELAPOR1, ELFN2, EML5, ENTPD1, EPHA5, EPHB3, ERBB4, ERG, ERICH3, ESM1, EVA1C, EXOC3L2, F13A1, F3, FABP4, FAIM2, FAM107A, FAM135B, FAM13C, FCER1G, FGB, FGD5, FIBCD1, FKBP5, FLT1, FMO1, FMO3, FOSB, FRZB, FZD8, GABRA2, GADL1, GALNTL6, GAP43, GCNT1, GDF1, GDF7, GDNF, GEM, GGT5, GIPC2, GJB6, GNG3, GPM6B, GPR18, GPR183, GPR87, GPRC5C, GRIA2, GRIA4, GRID1, GRIK4, GRIN2A, GRIN3A, GRIP1, GRM1, GRM8, HCN1, HIF3A, HOXD1, HS3ST5, HS6ST3, HTR1B, ID4, IER3, IGF2, IGFBP5, IGSF1, IGSF3, IL11, IL1B, INAVA, INHBA, INMT, INS-IGF2, IQGAP2, IRS4, ISLR2, ITGA10, ITGA8, ITGA9, KANK4, KCNA4, KCNAB1, KCNB2, KCNIP1, KCNK9, KIF1A, KIRREL3, KIT, KLF9, KLHDC8A, KLHL13, KLRC2, KLRC3, KLRC4, KLRC4-KLRK1, KLRK1, KRT7, LEF1, LIF, LIMCH1, LONRF3, LPIN3, LRATD2, LRP2, LRRC7, LRRTM3, LUZP2, LY6K, LYPD1, LYVE1, MAMLD1, MAOA, MAP3K7CL, MAP6, MATN3, MCHR1, MDGA1, MDGA2, MEGF11, MEOX1, MFAP5, MGARP, MMP1, MMP10, MMP11, MMP15, MMP9, MPPED2, MRO, MT1F, MT2A, MTMR7, MYC, NANOS3, NCKAP5, NCMAP, NDP, NEBL, NELL1, NELL2, NFATC2, NGF, NINJ2, NKAIN2, NKD1, NKD2, NOS1, NPTX1, NRIP2, NRN1, NTN4, NTRK3, NXPH2, NXPH4, OCLN, OLAH, OPCML, OTUD7A, P2RY14, PAPLN, PCBP3, PCDH1, PCDH11X, PCDH15, PCDH17, PCK1, PDE11A, PDE8B, PDZRN4, PER1, PER3, PEX5L, PFKFB3, PGF, PI16, PLA2G7, PLEKHH1, PLN, PLPPR3, PLPPR4, PLXDC1, PLXNC1, PMCH, PNOC, PODXL, PPEF1, PRND, PROM1, PTCHD1, PTGDR2, PTGDS, PTGFR, PTPRT, RAB39B, RAB3C, RAMP1, RASEF, RASGEF1A, RASL11B, RASSF10, RASSF6, REPS2, RERG, RGCC, RGS5, RGS6, RNF128, ROS1, RRAGD, SAMD3, SBSPON, SCEL, SCNN1A, SCUBE1, SCUBE3, SDK2, SELE, SERPINA3, SERPINE1, SERTM1, SGCZ, SHISA2, SHISA6, SHISA9, SIAH3, SIRPB1, SIX2, SLC10A4, SLC14A1, SLC16A12, SLC16A14, SLC16A6, SLC24A3, SLC37A1, SLC38A4, SLC38A5, SLC6A1, SLC7A2, SLCO2A1, SLCO5A1, SLITRK1, SNTB1, SOX6, SPTSSB, SRGN, ST6GAL2, ST8SIA6, STC1, STEAP4, STOX2, SUCNR1, SULT1E1, SUSD2, SV2C, SYPL2, SYT16, SYT17, SYTL5, TAGLN3, TCEAL5, TCN2, TFF3, THBD, THSD7B, TIMP4, TLL1, TM6SF1, TMEM130, TMEM132B, TMEM233, TMEM59L, TMOD1, TNC, TNFAIP3, TNFRSF1B, TNN, TNNT2, TRIL, TRNP1, TSC22D1, TSC22D3, TSHZ2, TSPAN2, TXNIP, UBE2QL1, UPK1B, VWC2, WNT11, WNT16, XK, ZBTB16, ZCCHC12, ZMAT4, ZP1, ZP4, ZPLD1
Column: 41398_2021_1733_MOESM7_ESM.xlsx-ST6_MDD_Chronic_Cortisol_DEGs-Gene_Name
Caption: to their individual vehicle controls. Chronic cortisol regulated 280 genes in healthy astrocytes and 4**7**  Supplementary Table 7

Genes (8): ACTB, CXCL13, FKBP5, GDNF, GRM1, GRM8, HTR1B, ZBTB16
Column: 41398_2021_1733_MOESM1_ESM.xlsx-ST14_Primer_Sequences-Gene
Caption: vehicle control (ddCt), and calculating fold change. Primer sequences are provided in Supplementary Table **1**  Supplementary Table 1

Genes (344): A2M, ABCA10, ABCA6, ABCG2, ACAT2, ADAM22, ADAMTS18, ADAMTS4, ADAMTS6, ADORA2B, AHNAK2, AK5, AKAP7, ALDH2, ALDH3A2, ALDH3B1, AMOT, ANGPTL1, ANGPTL4, ANKRD28, ANKRD35, ANKRD50, ANXA10, AOX1, APOE, ARHGAP26, ARHGAP6, AXIN2, B3GNT7, B4GALT6, BAIAP2L1, BEST1, BLVRA, BMERB1, BMP2, C11orf87, C6orf141, CA12, CACNA2D3, CALCR, CAMK2N1, CCDC68, CCN2, CCND3, CCSAP, CD200, CD36, CEBPD, CFH, CFHR3, CGNL1, CHN1, CHRNA9, CITED2, CNIH3, CORO2B, CPPED1, CRHBP, CRISPLD1, CSF1, CST1, CTSD, CTSZ, CUZD1, CXCL2, CYP24A1, DACT2, DCBLD2, DCN, DDIT4, DDX10, DENND2A, DGKG, DHRS9, DIAPH2, DRD1, DRP2, DUSP1, DUSP4, DYNLT5, E2F7, EFEMP1, EFL1, EFR3B, EML1, EMP1, ENPP2, EPAS1, ERRFI1, ESM1, F2RL1, FAM107B, FAM43A, FBLN1, FBXO32, FERMT1, FGD4, FGF5, FIBCD1, FKBP5, FLRT2, FOXC1, FOXG1, FOXP2, FREM2, FRMD5, FSTL4, FUOM, FYB1, GABRB1, GADD45B, GALNT7, GCH1, GCNT1, GEM, GLT8D2, GPC4, GPR161, GRAMD2B, GRB10, GRB14, GSR, HES1, HIF1A, HIF3A, HIP1, HLA-DPB1, HLA-E, HMGA1, HPCAL1, HUNK, IFFO2, IFI44L, IFITM1, IFITM2, IFITM3, IGF2, IGFBP2, IKZF2, IL11, IL18R1, IL1B, IL1R1, IL1R2, IL6ST, IL7, INMT, INS-IGF2, IP6K3, IRAK2, ISLR, ITGA2, ITGBL1, JUNB, KAZN, KCNJ2, KCNK3, KCNMA1, KCNN3, KCNT2, KIAA1549L, KIF13B, KLF5, KLF9, LAMA2, LAPTM5, LHFPL6, LIF, LMCD1, LONRF3, LPIN3, LPL, LRRTM2, LSP1, LTBP2, MALT1, MAOA, MAP3K7CL, MATN3, MBP, MDGA1, MGMT, MLIP, MMP1, MMP10, MMP16, MMP19, MOB3C, MOXD1, MRC2, MSX1, MT1E, MYH15, NAV2, NAV3, NCKAP5, NEBL, NEDD4, NEFL, NEFM, NEK10, NES, NET1, NETO2, NEXN, NFE2L3, NFKBIA, NGEF, NNMT, NRK, NUAK1, OCIAD2, ODC1, OLAH, OMD, OTULINL, PALMD, PAPLN, PC, PCGF5, PDE1A, PDE4DIP, PDGFRB, PDK4, PDLIM3, PER1, PER3, PERP, PHLDA2, PHYHD1, PIK3R1, PISD, PLAC8, PLAC9, PLAT, PLEKHO2, PLPP1, PNOC, PPFIBP2, PPP1R14A, PPP1R14C, PRKCH, PRUNE2, PTX3, RAB11FIP1, RAB3B, RCN1, RELN, RERG, RFX8, RHOB, RHOD, RILPL2, RNF144A, RNF182, RUNX2, S1PR3, SATB1, SCD, SCN1A, SEC14L2, SELENOP, SEMA3C, SEMA3E, SEPTIN4, SERPINB9, SERPINE2, SFRP1, SGCD, SGK1, SH3TC2, SIX1, SIX2, SLC12A7, SLC16A12, SLC2A12, SLC35D2, SLC43A1, SLC44A1, SLC45A1, SLC7A11, SLC7A2, SLCO2A1, SMIM10, SNX22, SOCS3, SORL1, SPINT2, SPOCK1, SPOCK2, SRPX, SRPX2, SSTR2, ST3GAL5, ST6GAL1, ST6GAL2, ST8SIA6, STAT5A, STC1, STK17B, STON1, STON2, SUGCT, SYT1, TACC2, TAGLN, TBC1D19, TBC1D8, TCN2, TGM2, TIAM1, TLE6, TMCC3, TMEM119, TMEM200A, TMEM200C, TMEM37, TMT1A, TMTC1, TNFAIP8, TNFRSF1B, TNFRSF21, TNS2, TPST1, TRABD2B, TRPS1, TSC22D1, TSC22D3, TSPOAP1, TTC39B, TXNIP, ULBP3, UNC5D, USP13, VEPH1, VSNL1, WDR72, WDR86, WWTR1, ZBTB16, ZDHHC15, ZFP69B, ZNF395, ZNF703
Column: 41398_2021_1733_MOESM3_ESM.xlsx-ST2_Chronic_Cortisol_DEG-Gene_Name
Caption: performed RNA-sequencing analysis and found several DEGs, as listed in Supplementary Tables 2 and **3**  Supplementary Table 3

Genes (265): ABCA6, ABCC3, ABCG1, ACE, ADAMTS16, ADAMTS4, ADAMTS9, ADAMTSL4, ADCY1, ADGRF5, ADORA2A, ADRA1D, AK4, ALPL, ANLN, ANO1, ANO3, ANO4, ANOS1, AOX1, APCDD1L, AURKA, AURKB, B3GALT2, B4GALNT3, BHLHE41, BMF, BMP6, BMP7, C3orf80, C6, C7, CACNB2, CACNG4, CADM4, CAVIN2, CCDC68, CCKAR, CCNB2, CCND3, CD24, CDC20, CDH5, CEBPD, CELSR2, CENPA, CHRM2, CHRM3, CHST8, CLEC18B, CLEC3B, CNTNAP2, COL11A1, COL22A1, COL6A6, CPM, CPNE7, CRLF1, CXCL2, CXCL5, CYGB, CYP24A1, DACT2, DBNDD1, DDIT4, DEPDC1, DES, DIRAS3, DKK1, DKK2, DLGAP5, DRAXIN, DRP2, EDN1, EFR3B, ELAPOR1, ELFN2, ENTREP2, EPHA5, ERG, ESM1, ESPL1, EVA1C, F3, FAIM2, FAM107A, FAM13C, FGB, FGD5, FKBP5, FLT1, FMO1, FNDC1, FRZB, GABRA2, GATA6, GCNT1, GCNT4, GDF10, GDF15, GDF6, GGT5, GNG3, GPAT3, GPM6B, GPNMB, GRIA4, GRID1, GRIP1, GRM8, H2AC16, HCN1, HIF3A, HJURP, HMMR, IER3, IGFBP5, IGSF3, IL11, IL1B, INA, INHBA, IQGAP2, IQGAP3, IRS4, ITGA10, ITGA8, ITGA9, KCNA1, KCNAB1, KCNK9, KIF14, KIF20A, KIF2C, KIRREL3, KIT, KLF9, KLHL13, KLRC3, KNL1, LEF1, LIF, LMO2, LONRF3, LPIN3, LRATD2, LRRC15, LUZP2, LY6K, LY75, LYVE1, MAOA, MAP3K7CL, MATN3, MDGA1, MFAP5, MGARP, MKI67, MMP11, MMP17, MMP9, MTMR7, MYC, NCAPG, NCAPH, NCKAP5, NDC80, NEBL, NEGR1, NEK2, NKD2, NRIP2, NUF2, NUSAP1, OCLN, OIP5, OLAH, OPCML, PAPLN, PCBP3, PCDH11X, PCDH17, PCK1, PDE11A, PER1, PFKFB3, PIMREG, PLCB4, PLPPR3, PLPPR4, PNOC, POSTN, POU3F2, PPEF1, PTGDR2, PTGFR, PTPRE, PTPRN, RAB3C, RAMP1, RASL11B, RASSF10, REPS2, RGCC, RGS6, RNF128, RRAGD, SACK1D, SAMD3, SBSPON, SCUBE3, SDK2, SERPINA3, SERPINE1, SERTM1, SLC14A1, SLC16A12, SLC37A1, SLC7A14, SLC7A2, SLCO2A1, SLCO5A1, SLITRK1, SNTB1, SPINT2, SRGN, ST6GAL2, ST8SIA6, STC1, STEAP4, STOX2, SUCNR1, SULT1E1, SV2C, SYNE2, SYTL5, TAFA5, TCN2, TFF3, THSD7B, TIMP4, TLL1, TMEM130, TMOD1, TMT1A, TMTC1, TNFAIP3, TNFRSF1B, TNFSF10, TNN, TOP2A, TPX2, TRNP1, TSC22D3, TTK, TXNIP, UBE2C, UPK1B, VAT1L, VAV3, VWC2, ZBTB16, ZMAT4, ZP1, ZP4
Column: 41398_2021_1733_MOESM11_ESM.xlsx-ST11_SSRI_Nonresponder_DEGs-Gene_Name
Caption: Supplementary Table 11

Genes (401): A2M, ABCA10, ABCA6, ABCG2, ACAT2, ACVR1C, ADAM22, ADAMTS18, ADAMTS4, ADAMTS6, ADARB1, ADGRF1, ADORA2B, AHNAK2, AK5, AKAP7, ALDH2, ALDH3A2, ALDH3B1, AMOT, ANGPTL1, ANGPTL4, ANKRD12, ANKRD28, ANKRD35, ANKRD50, ANXA10, AOX1, APOE, ARHGAP26, ARHGAP6, AXIN2, B3GNT7, B4GALT6, BAIAP2L1, BEST1, BLVRA, BMERB1, BMP2, C11orf87, C6orf141, CA12, CACNA2D3, CALCR, CAMK2N1, CCDC68, CCKAR, CCL2, CCN2, CCND3, CCSAP, CD200, CD36, CEBPD, CFH, CFHR3, CGNL1, CHN1, CHRNA9, CITED2, CNIH3, CNN1, COL26A1, CORO2B, CPPED1, CRHBP, CRISPLD1, CSF1, CST1, CTSD, CTSZ, CUZD1, CXCL2, CYP24A1, DACT2, DCBLD2, DCN, DDIT4, DDX10, DENND2A, DGKG, DHRS9, DIAPH2, DRD1, DRP2, DUSP1, DUSP4, DYNLT5, E2F7, EFCC1, EFEMP1, EFL1, EFR3B, EML1, EMP1, ENPP2, EPAS1, EPS8, ERRFI1, ESM1, EYA1, F2RL1, FAM107B, FAM43A, FBLN1, FBXO32, FERMT1, FGD4, FGF5, FIBCD1, FKBP5, FLRT2, FOXC1, FOXG1, FOXP2, FREM2, FRMD5, FSIP2, FSTL4, FUOM, FYB1, GABRB1, GADD45B, GALNT7, GCH1, GCNT1, GDPD1, GEM, GLT8D2, GPC4, GPR161, GRAMD2B, GRB10, GRB14, GSAP, GSR, HES1, HIF1A, HIF3A, HIP1, HLA-DPB1, HLA-E, HMCN1, HMGA1, HPCAL1, HUNK, IFFO2, IFI44L, IFITM1, IFITM2, IFITM3, IGF2, IGFBP2, IKZF2, IL11, IL18R1, IL1B, IL1R1, IL1R2, IL6ST, IL7, INHBA, INMT, INS-IGF2, IP6K3, IRAK2, ISLR, ITGA10, ITGA2, ITGB8, ITGBL1, JUNB, KAZN, KCNJ2, KCNK3, KCNMA1, KCNN3, KCNT2, KIAA1549L, KIF13B, KLF5, KLF9, LAMA2, LAPTM5, LHFPL6, LIF, LIMD2, LMCD1, LONRF3, LPIN3, LPL, LRRTM2, LSP1, LTBP2, LURAP1L, LUZP2, LYPD1, LYVE1, MALT1, MAOA, MAP3K7CL, MATN3, MBP, MCM2, MDGA1, MEDAG, MGMT, MICU3, MLIP, MMP1, MMP10, MMP16, MMP19, MOB3C, MOXD1, MRC2, MSX1, MT1E, MYH15, MYO5B, NAV2, NAV3, NCKAP5, NCMAP, NEBL, NEDD4, NEFL, NEFM, NEK10, NES, NET1, NETO2, NEXN, NFE2L3, NFKBIA, NGEF, NKX2-5, NNMT, NRK, NUAK1, OCIAD2, ODC1, OLAH, OMD, OSBPL5, OTULINL, PAG1, PALMD, PAPLN, PC, PCGF5, PDE1A, PDE4DIP, PDGFRB, PDK4, PDLIM3, PENK, PER1, PER3, PERP, PHKA1, PHLDA2, PHYHD1, PI15, PIK3R1, PISD, PLAC8, PLAC9, PLAT, PLEKHO2, PLPP1, PNOC, PPFIBP2, PPL, PPP1R14A, PPP1R14C, PRKCH, PRUNE2, PTCHD1, PTGFRN, PTGS2, PTHLH, PTX3, PXYLP1, RAB11FIP1, RAB30, RAB3B, RAMP1, RARRES2, RCN1, RELN, RERG, RFX8, RHOB, RHOD, RILPL2, RNF144A, RNF182, RRM2, RUNX2, S1PR3, SATB1, SCD, SCN1A, SCN3A, SEC14L2, SELENOP, SEMA3C, SEMA3E, SEPTIN4, SERPINB9, SERPINE1, SERPINE2, SFRP1, SGCD, SGK1, SH3TC2, SIX1, SIX2, SLC12A7, SLC16A12, SLC2A12, SLC35D2, SLC43A1, SLC44A1, SLC45A1, SLC7A11, SLC7A2, SLC9A7, SLCO2A1, SLIT2, SMIM10, SMOX, SNX22, SOCS3, SORL1, SPINT2, SPOCK1, SPOCK2, SRPX, SRPX2, SSTR2, ST3GAL1, ST3GAL5, ST6GAL1, ST6GAL2, ST8SIA6, STAT5A, STC1, STK17B, STON1, STON2, SUGCT, SYT1, SYT15, TACC2, TAGLN, TBC1D19, TBC1D8, TCN2, TENT5C, TGM2, TIAM1, TLE6, TMCC3, TMEM119, TMEM200A, TMEM200C, TMEM37, TMT1A, TMTC1, TNFAIP8, TNFRSF1B, TNFRSF21, TNFSF15, TNS2, TPR, TPST1, TRABD2B, TRIL, TRPS1, TSC22D1, TSC22D3, TSPOAP1, TTC39B, TUBB2B, TXNIP, ULBP3, UNC5D, USP13, VEPH1, VSNL1, WDR72, WDR86, WWTR1, ZBTB16, ZDHHC15, ZFP69B, ZNF395, ZNF703, ZSCAN31
Column: 41398_2021_1733_MOESM4_ESM.xlsx-ST3_Acute_vs_Chronic_DEGs-Gene_Name
Caption: examined the unique set of DEGs only regulated with chronic treatment. A total of 33**4**  Supplementary Table 4

Genes (527): AADAC, AARD, ABCA12, ABCA6, ABCC3, ABCG1, ABCG2, ACE, ACKR4, ACSBG1, ACTBL2, ACTN3, ADAMTS16, ADAMTS4, ADAMTSL3, ADAMTSL4, ADCY1, ADCY2, ADCY8, ADCYAP1, ADGRF5, ADGRG1, ADGRV1, ADORA2A, ADRA1D, AGAP2, AHRR, AK4, ALDH3B1, ALK, ALKAL2, ALPL, ALX4, AMZ1, ANKS1B, ANO1, ANO3, ANO4, ANOS1, AOX1, APOL3, AREG, ARHGAP36, ASIC2, ATP1B2, B3GALT2, B3GNT7, B4GALNT3, BAMBI, BCL2A1, BMF, BMP6, BMP7, BMP8B, BNIP3, BRINP2, C11orf87, C11orf96, C2CD4B, C2orf80, C3orf80, C6, C7, CA10, CA9, CABP7, CACNB2, CACNG4, CADM3, CADM4, CALB1, CALY, CAMK1G, CASS4, CAVIN2, CBLN2, CCDC184, CCDC68, CCKAR, CCL11, CCL2, CCL7, CCND3, CD101, CD226, CD24, CD274, CDH23, CDH6, CEBPD, CELSR2, CENPE, CERS1, CHRM2, CHRM3, CHRNA3, CHRNA9, CHST8, CIART, CLCA2, CLEC18C, CLEC2L, CLEC3B, CLIC5, CMTM8, CNKSR2, CNTN6, COL11A1, COL19A1, COL22A1, COL26A1, COL2A1, COL6A6, CORIN, CPM, CPNE7, CRH, CRHBP, CRIP1, CRLF1, CXCL13, CXCL2, CXCL3, CXCL5, CYBB, CYGB, CYP24A1, CYTIP, DACH1, DACT1, DACT2, DAW1, DAZL, DBX2, DCN, DCSTAMP, DDIT4, DES, DIRAS3, DISP3, DKK1, DKK2, DLK1, DLL1, DLX2, DNAJB4, DNM3, DRAXIN, DUSP8, ECEL1, EDN1, EFHD1, EFNA2, EFR3B, EGFLAM, EGR2, ELAPOR1, ELFN2, EML5, ENTPD1, EPHA4, EPHA5, EPHB3, ERBB4, ERG, ERICH3, ESM1, EVA1C, EXOC3L2, F13A1, F3, FABP4, FAIM2, FAM107A, FAM135B, FAM13C, FCER1G, FGB, FGD5, FGF1, FGF12, FGG, FHIP1A, FIBCD1, FKBP5, FLRT2, FLT1, FMO1, FMO3, FNDC1, FOSB, FREM2, FRZB, FSTL5, FZD8, GABRA2, GADL1, GALNTL6, GAP43, GATA6, GBX2, GCH1, GCNT1, GDF1, GDF10, GDF7, GDNF, GEM, GGT5, GIPC2, GJB6, GNG3, GPM6A, GPM6B, GPR18, GPR183, GPR84, GPR87, GPRC5C, GRIA2, GRIA4, GRID1, GRIK3, GRIK4, GRIN2A, GRIN3A, GRIP1, GRM1, GRM8, HAP1, HBEGF, HCN1, HIF3A, HLA-DQB1, HOXD1, HS3ST5, HS6ST3, HTR1B, ID4, IER3, IGF2, IGFBP5, IGSF1, IGSF3, IL10, IL11, IL1A, IL1B, IL1R1, IL21R, INA, INAVA, INHBA, INMT, INS-IGF2, IQGAP2, IRS4, ISLR2, ISM1, ITGA10, ITGA11, ITGA8, ITGA9, ITPRID1, KANK4, KCNA4, KCNAB1, KCNB2, KCNIP1, KCNK9, KIF1A, KIRREL3, KIT, KLF2, KLF9, KLHDC8A, KLHL13, KLRC2, KLRC3, KLRC4, KLRC4-KLRK1, KLRK1, KRT7, LAMP5, LDLRAD4, LEF1, LGR5, LIF, LIMCH1, LIPK, LONRF3, LPIN3, LRATD2, LRP2, LRRC15, LRRC7, LRRTM3, LRRTM4, LUZP2, LY6K, LYPD1, LYVE1, MAMLD1, MAOA, MAP3K7CL, MAP6, MAP7, MATN3, MCHR1, MDGA1, MDGA2, MEGF10, MEGF11, MEOX1, MFAP5, MGARP, MMP1, MMP10, MMP11, MMP15, MMP17, MMP9, MN1, MPPED2, MRO, MT1F, MT2A, MTMR7, MYC, NANOS3, NCKAP5, NCMAP, NDP, NEBL, NEK10, NELL1, NELL2, NFATC2, NGEF, NGF, NINJ2, NKAIN2, NKD1, NKD2, NNMT, NOS1, NPTX1, NRIP2, NRN1, NTN4, NTRK2, NTRK3, NXPH2, NXPH4, OCLN, OLAH, OPCML, OTUD7A, P2RY14, PAPLN, PCBP3, PCDH1, PCDH11X, PCDH15, PCDH17, PCK1, PCSK6, PDE11A, PDE8B, PDZRN4, PER1, PER3, PEX5L, PFKFB3, PGF, PI16, PLA2G7, PLEKHH1, PLN, PLPPR3, PLPPR4, PLPPR5, PLXDC1, PLXNC1, PMCH, PNOC, PODXL, POU3F2, PPEF1, PPP1R14C, PREX2, PRKG1, PRND, PROM1, PTCHD1, PTGDR2, PTGDS, PTGER2, PTGFR, PTGS2, PTHLH, PTPRT, PXDNL, RAB11FIP4, RAB39B, RAB3C, RAMP1, RASEF, RASGEF1A, RASL11B, RASSF10, RASSF6, REEP1, REPS2, RERG, RGCC, RGS5, RGS6, RNF128, ROS1, RRAGD, SAMD3, SBSPON, SCEL, SCN3A, SCNN1A, SCUBE1, SCUBE3, SDK2, SELE, SELL, SERPINA3, SERPINE1, SERTM1, SGCZ, SGK1, SHISA2, SHISA6, SHISA9, SIAH3, SIRPB1, SIX2, SLC10A4, SLC14A1, SLC16A12, SLC16A14, SLC16A6, SLC24A3, SLC35F1, SLC37A1, SLC38A4, SLC38A5, SLC6A1, SLC7A2, SLC7A7, SLCO2A1, SLCO5A1, SLITRK1, SNTB1, SOX6, SPINT2, SPTSSB, SRGN, ST6GAL2, ST8SIA6, STC1, STEAP1, STEAP4, STOX2, SUCNR1, SULT1E1, SUSD2, SUSD4, SV2C, SYNDIG1, SYPL2, SYT16, SYT17, SYTL5, TAGLN3, TCEAL5, TCN2, TFF3, THBD, THSD7B, TIMP4, TLL1, TM6SF1, TMEM121B, TMEM130, TMEM132B, TMEM132D, TMEM178A, TMEM233, TMEM59L, TMOD1, TNC, TNFAIP3, TNFRSF1B, TNFSF15, TNN, TNNT2, TRAF1, TRIL, TRMT9B, TRNP1, TSC22D1, TSC22D3, TSHZ2, TSPAN18, TSPAN2, TTC9, TXNIP, UBE2QL1, UPK1B, VWC2, WNT11, WNT16, WSCD1, XK, ZBTB16, ZCCHC12, ZFPM1, ZMAT4, ZP1, ZP4, ZPLD1
Column: 41398_2021_1733_MOESM8_ESM.xlsx-ST7_Healthy_and_MDD_DEG_Overlap-Gene_Name
Caption: from the chronic cortisol samples compared to their individual vehicle controls. Chronic cortisol regulated 2**8**  Supplementary Table 8

Genes (298): AADAC, ADAM28, ADAMTS16, ADAMTS4, ADAMTSL4, ADCY1, ADCY8, ADGRG1, ADGRL3, ADORA2A, AK4, ALDH3B1, ALPL, ANKRD35, ANKS1B, ANO1, ANO3, ANO4, ANOS1, AOX1, AREG, ARHGAP36, ATP8A1, B3GAT1, B3GNT5, B4GALNT3, BAMBI, BMP6, BMP7, BNIP3, BRINP2, C11orf87, C11orf96, C7, CACNG4, CADM3, CAMK1G, CCKAR, CCL2, CCND3, CD101, CD24, CDH6, CEBPD, CELSR2, CENPE, CERS1, CHRM2, CHRM3, CHST8, CMKLR2, CNTN4, COL11A1, COL22A1, COL6A6, CPM, CPNE7, CREB5, CRH, CRHBP, CXCL2, CXCL3, CXCL5, CYGB, CYP24A1, DACT1, DACT2, DCN, DDIT4, DES, DGKI, DIO3, DIRAS3, DKK1, DKK2, DLK1, DLL1, DLX2, DNAJB4, DNM3, DRAXIN, EFEMP1, EFR3B, EGFLAM, ELAPOR1, ENTPD1, EPHA5, EPHB3, ERG, ESM1, EVA1C, EVI2A, F3, FABP7, FAM131B, FKBP5, FLT1, FMO1, FREM1, FRZB, FZD8, GABRG3, GAP43, GAS6, GCNT1, GEM, GFRA1, GGT5, GNG3, GPR183, GPRIN3, GRIA4, GRID1, GRIN3A, GRM1, GRM8, HCN1, HIF3A, ID4, IGF2, IGFBP1, IGFBP5, IGSF1, IGSF3, IL11, IL1B, IL1R1, IL1RAPL1, INAVA, INHBA, INS-IGF2, IQGAP2, ISLR2, ITGA10, ITGA8, ITGA9, KANK4, KCNAB1, KCNK2, KCNK9, KCNN3, KIF1A, KIRREL3, KIT, KLF9, KLHDC8A, KLRC2, KLRC4, KLRC4-KLRK1, KLRK1, LAMB3, LEF1, LIF, LIMCH1, LINGO2, LPIN3, LRATD2, LRP1B, LRRC7, LRRN3, LRRTM3, LUZP2, LYPD1, LYVE1, MAMLD1, MAOA, MAP3K5, MAP3K7CL, MAP7, MATN3, MCHR1, MDGA1, MDGA2, MED12L, MEGF11, MLC1, MMP10, MMP15, MN1, MT2A, MTMR7, MYC, NCKAP5, NEBL, NFATC2, NNMT, NOS1, NPTXR, NRIP2, NTN4, NTRK3, NXPH2, OCLN, OLAH, OPCML, P2RY14, PAPLN, PCBP3, PCDH1, PCDH11X, PCDH17, PCK1, PER1, PER3, PFKFB3, PGF, PHEX, PLN, PLPP2, PLPPR4, PLXDC1, PNOC, PODXL, PPEF1, PPM1H, PPM1L, PPP1R14C, PRND, PTCHD1, PTGDR2, PTGDS, PTGER2, PTGFR, PTGS1, PTN, PTPRT, PTPRZ1, PTX3, RAB39B, RAMP1, RASEF, RASL11B, RASSF10, RDH10, RGCC, RGS6, RNF128, RRAGD, S100B, SCEL, SCUBE1, SCUBE3, SDK2, SEMA3D, SERPINA3, SERPINE1, SERTM1, SHISA2, SLC14A1, SLC16A14, SLC16A3, SLC35F1, SLC37A1, SLC38A4, SLC38A5, SLC7A2, SLCO2A1, SLITRK1, SOX6, SPTSSB, SRGN, ST6GAL2, ST8SIA6, STC1, STEAP4, SUCNR1, SULT1E1, SUSD2, SYT17, SYTL5, TAGLN3, TCN2, THBD, THBS4, TIMP4, TM6SF1, TMEM130, TMEM132B, TMEM233, TMEM59L, TMOD1, TNC, TNFRSF1B, TNN, TRIL, TRNP1, TSC22D1, TSC22D3, TSHZ2, TSPAN12, TXNIP, VWC2, WNT11, WNT16, ZBTB16, ZCCHC12, ZMAT4, ZP4
Column: 41398_2021_1733_MOESM10_ESM.xlsx-ST10_SSRI_Responder_DEGs-Gene_Name
Caption: of the same DEGs dysregulated in both groups (Supplementary Fig. 4B and Supplementary Table **10**)  Supplementary Table 10

Genes (83): ACVR1C, ADARB1, ADGRF1, ANKRD12, ANKRD35, AOX1, CCKAR, CCL2, CD200, CNN1, COL26A1, DCBLD2, DRP2, DUSP1, DUSP4, EFCC1, EPS8, EYA1, FKBP5, FSIP2, GCNT1, GDPD1, GSAP, HIF3A, HMCN1, IL11, IL1B, IL7, INHBA, ITGA10, ITGB8, LIMD2, LURAP1L, LUZP2, LYPD1, LYVE1, MCM2, MEDAG, MICU3, MMP10, MMP16, MYO5B, NAV2, NCMAP, NEBL, NFE2L3, NKX2-5, OLAH, OSBPL5, PAG1, PENK, PER3, PHKA1, PI15, PPL, PTCHD1, PTGFRN, PTGS2, PTHLH, PXYLP1, RAB30, RAMP1, RARRES2, RERG, RRM2, SCN3A, SERPINE1, SLC16A12, SLC9A7, SLIT2, SMOX, ST3GAL1, SYT15, TENT5C, TMEM200A, TMT1A, TNFSF15, TPR, TRIL, TUBB2B, USP13, VSNL1, ZSCAN31
Column: 41398_2021_1733_MOESM2_ESM.xlsx-ST1_Acute_Cortisol_DEGs-Gene_Name
Caption: chronic vs. acute exposure, we developed a 7-day cortisol treatment paradigm depicted in Fig. **2**  Supplementary Table 2

Paper: PMC8632962
